Paper: PMC3309534
Gene lists read by software from the paper's tables and supplementary files (Rummagene). Names were converted to human gene symbols, whatever the organism studied; row order is not kept.

Column: tp201213a.nxml--Gene_name
Caption: All of the differentially expressed proteins associated with the categories above are listed in **Table 3**  Differentially expressed proteins comparing healthy controls to MDD patients divided in psychotic or non-psychotic patientsTUBA4ATUBA4BHINT1RHOCSIRPAATP5F1ATP5ICOX7A2CYCSNDUFA2NDUFS5CST3HSP90AA1PPIASNCGFABP3FXYD6CISD1TXNMTHFD1ACYP2COX5BPRDX6NDUFA13NDUFA6ACOT13ATP6V1FTUBB2ATUBB6NEFMPFN2SEPT2PFN1ATP6V1HSNAP25FABP7GABARAPL2AMPHFKBP1ACALM1SNCACSTBPBXIP1SATB2HIST1H2BLSSBP1HIST1H4AFANCISVIPARF1ARF3EEF1AL3PRKCASTIP1SYT2TUBA1BTUBA3ETUBA8TUBB8SDHADLATATP6V1ACALRSERPINB1UBE2V2SLC25A12GOSR1STXBP1PAPOLAFMNL2NCDNSAMD9SASS6
Genes (71): ACOT13, ACYP2, AMPH, ARF1, ARF3, ATP5ME, ATP5PB, ATP6V1A, ATP6V1F, ATP6V1H, CALM1, CALR, CISD1, COX5B, COX7A2, CST3, CSTB, CYCS, DLAT, FABP3, FABP7, FANCI, FKBP1A, FMNL2, FXYD6, GABARAPL2, GOSR1, H2BC13, H4C1, HINT1, HSP90AA1, MTHFD1, NCDN, NDUFA13, NDUFA2, NDUFA6, NDUFS5, NEFM, PAPOLA, PBXIP1, PFN1, PFN2, PPIA, PRDX6, PRKCA, RHOC, SAMD9, SASS6, SATB2, SDHA, SERPINB1, SIRPA, SLC25A12, SNAP25, SNCA, SNCG, SSBP1, STIP1, STXBP1, SVIP, SYT2, TUBA1B, TUBA3E, TUBA4A, TUBA4B, TUBA8, TUBB2A, TUBB6, TUBB8, TXN, UBE2V2
